Source: Rummagene, which extracts columns of genes from supplementary tables. Genes are given as human symbols even where the study used another organism, and not in the table's order.

Genes (54): SYT11 TIMM29 GTF2H3 GSR TMPO TRUB2 FCF1 H2AZ2 STK4 RPL37A MCM4 PSMB2 PLEKHA2 TMT1A PAICS TRIM65 EIF2AK2 LYRM2 SSR3 PRKCSH SLC17A5 NDUFC2 SCD METTL2B MRTO4 ACOX1 ATG12 PHACTR4 XIAP TAPBP GM2A RPS19 DFFA NBPF10 RFC2 RPL7L1 KIAA1143 CTSB SEC16A RBBP9 H6PD BPNT1 MPHOSPH8 PPIA XPOT AZIN1 PGAM5 TXNDC15 SPCS3 MAGT1 MDM2 SAMHD1 ZNF655 MDM4
Column: 13059_2019_1647_MOESM6_ESM.xlsx-reclustering_female-GBM-Unnamed_9
Caption: identified in female INO-1 and INO-2 (with at least 15% Δ median, Additional file **6**)  Table S5. GBM reclustering editing-based INO-1 and INO-2 in female patients. (XLSX 29 kb)

Genes (105): ZNF415 MFN1 ZNF358 CACNA1G PPIL3 NEK4 ZNF431 SH3BP2 COPA VPS53 ACYP2 KCNMA1 ZNF429 GIPC1 TTLL3 COG3 TRIM5 TMEM63B ANAPC7 FKBP11 ZNF506 TMEM230 ANKDD1A CMC2 PCCA ZIC1 RPS15A ZNF418 CPSF6 LEMD2 ZNF587 PI4K2A ZSWIM7 ACBD4 UBA1 IFT20 ZNF785 ZNF404 TPRKB TRO ZNF227 FMN2 IFNAR2 GRIA2 NEIL1 GPATCH8 GRIK1 C19orf25 PNMT IGFBP7 SLC38A6 CYFIP2 PLCH2 SLC35E3 OSGEP TOR1B FLNB ZNF394 BORCS8 ZNF397 ZNF814 SUMF2 GLI1 NDUFA3 ZNF714 BLCAP CRB2 MFSD12 FLNA GRIK2 MPHOSPH8 DCAF16 CCNI ASNS GRIA4 NOP14 CADPS STK36 RPP30 NCSTN GABRA3 SRP9 SON ARL6IP4 RHOA SNX11 PIGH ZSCAN21 ZSCAN30 UBXN11 IFI30 PODXL MED21 ASIC1 MIIP INTS5 GSTM5 ZNF140 METTL25B GRIA3 ZNF621 ZNF91 NOVA1 MRM2 SLC19A3
Column: 13059_2019_1647_MOESM3_ESM.xlsx-diff_edited_recoding_sites-Unnamed_1
Caption: of editing in recoding sites in the brain and GBM finding that among the **3**  Table S2. Median values and statistics of significantly modulated recoding editing sites (178 sites) in glioblastomas (GBM) compared to normal brain cortex (GTEx). (XLSX 29 kb)

Genes (8): COPA PLBD2 VEZF1 TEP1 SPCS3 EIF2AK2 MDM2 GRIA2
Column: 13059_2019_1647_MOESM4_ESM.xlsx-POSITIONS_SIG_GBM_COMP-Unnamed_2
Caption: at least 1 comparison. We identified 16 positions in 9 different genes (Additional file **4**)  Table S3. Editing sites characterizing the GBM subtypes. On the first sheet are shown the identified editing positions and in the second one are indicated the differential editing index (DEI) values. (XLSX 20 kb)

Genes (57): XPOT PLEKHA2 H2AZ2 RPL7L1 GSR TRIM65 MAGT1 PRKCSH NDUFC2 FCF1 XIAP ATG12 RFC2 SYT11 KIAA1143 TXNDC15 RBBP9 ARL16 AZIN1 SPCS3 SLC17A5 METTL2B SNRPD3 LYRM2 PHACTR4 TIMM29 TMPO MDM2 SAMHD1 CTSB DHFR PAICS RPS19 BLCAP ACOX1 GM2A MCM4 RPL37A EIF2AK2 SCD NBPF10 SEC16A SRP9 PPIA TRUB2 MRTO4 GTF2H3 PSMB2 PGAM5 TMT1A BPNT1 SSR3 ZNF655 DFFA MDM4 MPHOSPH8 H6PD
Column: 13059_2019_1647_MOESM5_ESM.xlsx-GBM-reclustering-Unnamed_9
Caption: at least 140 GBMs that were further selected for positions laying within exons, introns, **5**  Table S4. Editing-based GBM reclustering. (XLSX 31 kb)

Paper: PMC6373152
